Paper: PMC4249744
Gene lists read by software from the paper's tables and supplementary files (Rummagene). Names were converted to human gene symbols, whatever the organism studied; row order is not kept.

Column: ijmm-35-01-0039.nxml--Genes
Caption: genes, 6 genes with switched APA sites (COL1A2, DDX5, SNRNP200, CTNNBIP1, DVL3 and PPM1A) (**Table VII**)  Six tandem 3′UTR genes validated by qRT-PCRCOL1A2DDX5SNRNP200CTNNBIP1PPM1ADVL3
Genes (11): RCAN1, SNRNP200, PPM1A, CCND1, IGF2, MGP, CTNNBIP1, COL1A2, DVL3, DDX5, TGFBR3

Column: ijmm-35-01-0039.nxml--Gene_symbol
Caption: genes, 6 genes with switched APA sites (COL1A2, DDX5, SNRNP200, CTNNBIP1, DVL3 and PPM1A) (**Table VII**)  Six tandem 3′UTR genes validated by qRT-PCRCOL1A2DDX5SNRNP200CTNNBIP1PPM1ADVL3
Genes (6): DVL3, SNRNP200, COL1A2, DDX5, PPM1A, CTNNBIP1

Column: ijmm-35-01-0039.pdf-5-Gene_symbol
Genes (11): TIMP3, CTNNBIP1, SNCA, SKI, THRB, ASB1, BHLHE40, PHF12, HEY2, MXD4, FOXP4
